Paper: PMC7541534
Source: Rummagene, which extracts columns of genes from supplementary tables. Genes are given as human symbols even where the study used another organism, and not in the table's order.

Column: 41598_2020_Article_73686.nxml--Gene_symbol
Caption: Comparative proteomic analysis of myofibroblasts was performed with 2**3**  Differentially expressed proteins proteins significantly more abundant in rabbit myofibroblasts from bm than from corneaPALLDPDLIM1CSRP1SERBP1CTTNMAP4LDHALASP1CALD1SGCEENO1CRYABMMECOL11A1SYNPO2PHLDB1PGK1SORBS2COL3A1LMO7GBE1CSRP2GPIPEA15MYH11ANXA4PLS3PAPSS2STAT1
Genes (29): ANXA4, CALD1, COL11A1, COL3A1, CRYAB, CSRP1, CSRP2, CTTN, ENO1, GBE1, GPI, LASP1, LDHA, LMO7, MAP4, MME, MYH11, PALLD, PAPSS2, PDLIM1, PEA15, PGK1, PHLDB1, PLS3, SERBP1, SGCE, SORBS2, STAT1, SYNPO2
